Source: Rummagene, which extracts columns of genes from supplementary tables. Genes are given as human symbols even where the study used another organism, and not in the table's order.

Genes (11): ABCC2 SLC31A1 ABCA12 SLC28A3 SLC2A2 GAPDH ATP7B SLCO3A1 SLC19A2 SLC16A2 ABCA2
Column: v1.xml-Table_A1-Target_Gene

Genes (10): SLCO3A1 ABCC2 ABCA2 ABCA12 SLC16A2 SLC31A1 ATP7B SLC28A3 SLC19A2 SLC2A2
Column: v1.xml-Table_2-Gene

Paper: PMC13801099
